Paper: PMC3392932
Gene lists read by software from the paper's tables and supplementary files (Rummagene). Names were converted to human gene symbols, whatever the organism studied; row order is not kept.

Column: JCB_201112114.nxml--Human_orthologue
Caption: 27 putative Rab-GAP proteins specifically in BCs and determined the consequence on BC migration (**Table 1**)  M.I and C.I. resulting from knockdown of every potential Rab-GAP protein during BC migrationTBC1D1 and TBC1D4SGSM1-2TBCKTBC1D23TBC1D16TBC1D10A-B-CTBC1D22A-BTBC1D6TBC1D13TBC1D7RAB3GAP2RAB-GAP1(GAPCENA) and TBC1D18TBC1D8B-9BTBC1D19RNTRE (USP6NL), TBC1D28, USP6, TBC1D3F-G-HTBC1D25TBC1D5TBC1D24TBC1D15-17EVI5 and EVI5LSGSM3WDR67TBC1D20MUC16SYNE1-2 and CLMNTBC1D30
Genes (16): GRTP1, MUC16, RAB3GAP2, SGSM3, TBC1D13, TBC1D16, TBC1D19, TBC1D20, TBC1D23, TBC1D24, TBC1D25, TBC1D30, TBC1D31, TBC1D5, TBC1D7, TBCK
